Paper: PMC8425719
Source: Rummagene, which extracts columns of genes from supplementary tables. Genes are given as human symbols even where the study used another organism, and not in the table's order.

Column: mmc6.xlsx-Table_E5A-Table_E5A_Genes_in_nasal_cell_transcriptomes_that_associated_with_SARS-CoV-2_transcript_levels
Caption: Table E5
Genes (176): ABTB1, ACOD1, ADGRE3, ADGRG3, ADRA2B, ALOX12B, ALOX15B, ALOXE3, APOL3, ARHGAP9, BATF2, BPIFB3, BTBD19, BTNL3, C2CD4A, CA4, CALHM6, CALML3, CASS4, CCL19, CCL4L2, CCL8, CCN4, CCR3, CCR5, CCR7, CD300E, CD80, CDA, CDSN, CLEC17A, CMKLR1, CMTM2, COL4A1, COXFA4L2, CR1, CRABP2, CREB5, CSF3R, CX3CL1, CXCL10, CXCL11, CXCL13, CXCL14, CXCL8, CXCL9, CXCR1, CXCR2, DEFB4A, DGAT2, DLL4, DPEP2, DSG1, DYSF, EBI3, EGR3, EGR4, ELOVL7, FAM25A, FCAR, FCGBP, FLG, FRMD3, G0S2, GBP4, GFRA1, GIMAP5, GIMAP6, GIMAP8, GJB2, GJB6, GLT1D1, GNLY, GPM6A, GRIP2, GZMB, HAMP, HAPLN3, HAS1, HAVCR2, HCAR3, HLA-DRB3, HLA-DRB5, HRH4, ICAM3, ICOS, IDO1, IFIT1, IFIT2, IFNA2, IFNA21, IFNB1, IFNG, IFNL1, IFNL2, IL12RB2, IL18BP, IL32, IL33R, IL4I1, JAML, KDR, KLK6, KLK7, KLK8, KLK9, KRT6C, KRT75, LAG3, LILRB1, LILRB4, LMTK1, LRRK2, MGAM, MKI67, MME, MMP25, MMP9, MS4A4A, MS4A6E, MYBPH, MYO1F, NFAM1, NFE2, NIPAL4, NKG7, NLRP12, NLRP6, OSM, P2RX1, P2RX7, P2RY13, PADI2, PADI4, PDE4B, PGLYRP1, PHOSPHO1, PLA2G2F, PLA2G4C, PLA2G4E, PPBP, PRF1, PROK2, PTHLH, RASGRP4, RGS1, RGS2, RIMS2, RSAD2, RUBCNL, SCIMP, SLAMF7, SLC11A1, SLC19A1, SLC26A4, SLC2A3, SLC9A3, SMIM11, SOCS1, SOCS3, SPRR2G, SPRR4, SSTR2, SYT5, TGM1, THBD, TLR7, TMEM150B, TNFRSF10C, TREML2, UPK1A, USP18, VCAM1, VNN2, WARS1, ZNF114

Column: mmc6.xlsx-Table_E5C-Table_E5C_Overlap_of_genes_associated_with_survival_and_SARS-CoV-2_viral_burden_estimated_by_viral_coverage
Caption: Table E5
Genes (50): ADGRE3, ALOX12B, ALOX15B, ALOXE3, BPIFB3, BTNL3, CALML3, CASS4, CCR3, CDA, CMTM2, COL4A1, COXFA4L2, CRABP2, CXCL14, CXCL8, DEFB4A, DLL4, DSG1, DYSF, EGR4, FCAR, FCGBP, FLG, GFRA1, GJB2, GJB6, GPM6A, JAML, KRT6C, KRT75, MME, MMP9, NIPAL4, P2RY13, PADI4, PDE4B, PGLYRP1, PHOSPHO1, PLA2G4E, PPBP, PROK2, PTHLH, SLC26A4, SOCS3, SPRR4, TGM1, TREML2, UPK1A, ZNF114

Column: mmc7.xlsx-Table_E6A-Table_E6A_Nasal_cell_transcriptomes_from_COVID-19_patients_differentially_expressed_genes
Caption: Table E6
Genes (181): ADGRE3, ALOX12B, ALOX15B, ALOXE3, ANXA8, ATP2B3, BPIFB3, BTNL3, BTNL9, C1QL2, C1R, C1S, C6, C6orf58, C8orf34, CA10, CALML3, CALML5, CAMP, CAPN14, CASS4, CCL3, CCR3, CD177, CD200R1, CD69, CDA, CEACAM3, CEP55, CHRNA5, CLEC4A, CMTM2, COL12A1, COL17A1, COL4A1, COL6A1, COL6A6, COXFA4L2, CRABP2, CRNN, CRYAB, CSF3, CXCL14, CXCL3, CXCL5, CXCL8, CYP26A1, CYP4F22, CYYR1, DCN, DEFB4A, DLL4, DMBT1, DPYS, DSC3, DSG1, DSG3, DYSF, EGR4, ENOX1, EPS8L3, FABP5, FCAR, FCGBP, FGF14, FLG, FMOD, FOLR3, FSCN1, FXYD6, GFRA1, GJA1, GJB2, GJB6, GNLY, GP2, GPM6A, GPR15LG, GPX6, HAP1, HLA-DQA1, HLA-DRB5, HOPX, IGFBP6, IL17REL, IL1A, IL1B, IRAG1, ITGBL1, JAML, KCNJ16, KCNN3, KIRREL1, KLK5, KRT10, KRT14, KRT16, KRT5, KRT6A, KRT6B, KRT6C, KRT75, LAMB1, LAMB4, LGR6, LILRB3, LIPG, LPO, LY6D, LY6G6C, MARVELD1, MLC1, MME, MMP8, MMP9, MT1M, MUC7, NGFR, NIPAL4, NR2F1, NRG1, NXPH4, P2RY13, PADI4, PAPPA, PDE4B, PGLYRP1, PHOSPHO1, PLA2G4E, PLEKHG4B, POSTN, POU3F1, PPBP, PROK2, PTHLH, RHCG, RHOH, RNF39, RNF5, RYR3, S100A2, S100A7, SACK1C, SCGB1A1, SCN2B, SDR9C7, SERPINB12, SFN, SH3BGR, SLC1A3, SLC23A1, SLC26A4, SLC38A8, SLC6A15, SLURP1, SNAI2, SOCS3, SP6, SPRR1A, SPRR4, ST6GAL2, STATH, SULT1E1, TARP, TGM1, TMEM45A, TMPRSS11B, TNC, TNFSF15, TNFSF8, TP63, TREML2, TREML4, UBE2C, UPK1A, VSIG4, VSNL1, WFDC5, WSCD2, ZFR2, ZNF114

Column: mmc7.xlsx-Table_E6B-Unnamed_5
Caption: Table E6
Genes (462): ABCA13, ABLIM1, ABTB2, ADAMTS2, ADGB, ADTRP, AFF3, AGMAT, AGRN, ALOX15, ALOX15B, ALS2CL, AMIGO1, AMPH, ANK2, ANKEF1, ANO7, APOBEC3A, APOBEC3B, AQP3, ARG1, ASGR2, ASIC1, ATF3, ATG9B, ATOH8, AXIN2, AZU1, B4GAT1, BACH2, BANK1, BCL11B, BTNL3, C12orf42, C12orf57, C14orf132, C1QA, C1QB, C1QC, C1orf226, CA6, CABP5, CACNA1A, CACNA1H, CACNA1I, CACNG6, CAMK4, CARMIL2, CAVIN3, CCDC163, CCL2, CCL4L2, CCL8, CCNA1, CCR3, CCR4, CCR7, CD163, CD177, CD1C, CD200, CD24, CD248, CD27, CD28, CD3D, CD3G, CD40LG, CD5, CD52, CDC14A, CDCA7, CDK5RAP2, CEACAM21, CEACAM6, CEACAM8, CEP170B, CES1, CFAP161, CFAP77, CHIT1, CITED4, CLC, CLDN5, CMPK2, CMTM5, CNN1, COL17A1, COL6A1, CPA3, CPLX1, CREB3L1, CRIP2, CTSG, CXCL10, CXCL8, CXCR5, CYP19A1, CYP26B1, CYP4F12, DAAM2, DACT1, DBH, DBNDD1, DCHS1, DEFA3, DEFA4, DEFB1, DHX58, DLK1, DNAAF1, DNAH12, DNAH5, DOCK3, DOK4, DPP4, DPYSL4, DRC7, DYNC2H1, DZIP1L, E2F1, EDAR, EEF1A2, EEF1B2, EEIG1, EGFL7, EIF1AY, ELANE, ELAPOR1, ELOVL3, EMID1, ENHO, ENKUR, ENOX1, EPHA1, EPHA4, EPHB3, EPHX2, EPX, ERFE, ERICH3, ESPN, ETS1, ETV7, EXOC3L1, EYS, FABP6, FAM171A1, FBLN5, FBLN7, FBXL16, FCER1A, FCER2, FCGR2B, FCRL1, FFAR3, FHIT, FLT3, FN1, FOLR3, FOSL1, FREM1, FREM2, FSIP2, FXYD7, GAL3ST4, GALM, GALNT12, GAS2L1, GCSAM, GLDN, GOLGA8A, GP9, GPA33, GPER1, GPR183, GPR84, GPRASP1, GPRC5B, GPSM3, GRAMD1C, GRB10, GSDMA, GYPA, HBG1, HBG2, HERC5, HES4, HESX1, HLA-DQA1, HLA-DRB1, HLA-DRB5, HLF, HPCAL4, HPD, HSD3B7, HTRA3, ICOS, ID3, IDO1, IFI35, IFI6, IFIT1, IFIT2, IFIT3, IFITM1, IFITM3, IFT140, IGFBP2, IGSF9B, IL1R2, IL1RN, IL24, IL27, IL5RA, IL7R, IQSEC3, IRF7, ISG15, ISG20, ITGA6, ITGAD, ITK, KCNC3, KCNG1, KCNMA1, KIF26A, KIR2DL4, KIR3DL2, KLF14, KLHDC7B, KLHL14, KLHL25, KRT1, KRT79, LAMP3, LARGE2, LCN2, LCN8, LDHB, LDOC1, LEF1, LGALS3BP, LIFR, LIMS2, LMTK3, LRIG1, LRP1B, LRRN3, LSR, LTBP3, LTF, LY6E, LYNX1, MAL, MAN1C1, MAOA, MAP2K6, MDK, MMP8, MPO, MS4A2, MS4A3, MS4A4A, MSLN, MSR1, MT2A, MUC19, MX1, MYL9, MYO1B, MYOM2, N4BP3, NCOA7, NEFL, NELL2, NKAIN1, NLGN2, NOG, NOS3, NOTCH3, NPAS2, NPTXR, NR1D1, NRN1, NT5E, NTNG2, NUP210L, NXPH4, OASL, OBSCN, OLAH, OLFM1, OLFM4, OLIG2, ORM1, OVGP1, P2RY10, P2RY6, PASK, PAX5, PCED1B, PCLO, PCSK1N, PCSK9, PFDN4, PGLYRP1, PI16, PI3, PID1, PIGR, PIK3C2B, PKIA, PLCG1, PLEKHB1, PLEKHG4, PLEKHG5, PLIN5, PLXDC1, PLXNB3, PMEPA1, PML, PRDM5, PRG2, PRKCA, PRL, PRRT4, PRSS33, PRTN3, PTCRA, PTGDR2, PTGDS, RAMP3, RASA4, RASGRF2, RCAN3, REG4, RGL1, RHAG, RHEX, RIN2, RLN3, RNASE1, RNASE2, RNASE3, RNF157, RNF5, RPH3A, RPL11, RPL17, RPL21, RPL23, RPL26, RPL31, RPL34, RPL36A, RPL39, RPL41, RPL5, RPL7, RPL9, RPS17, RPS24, RPS26, RPS27, RPS27A, RPS29, RPS3A, RPS7, RSAD2, RSPH9, RTKN2, RUFY4, SALL2, SAMD14, SAMD4A, SARDH, SCGB3A1, SCN5A, SDC2, SDC3, SDK2, SEPTIN4, SERINC2, SFRP5, SGK1, SHISA4, SIGLEC8, SIRPG, SLC22A17, SLC51A, SLC5A5, SLC5A9, SLCO2B1, SNED1, SNRPE, SNRPG, SPATS2L, SPDYC, SPEG, SPIN3, SPP1, SPTA1, ST6GALNAC1, STMN3, SULT1A2, SUSD2, SUSD4, SYCE1, SYT17, TACSTD2, TBC1D4, TC2N, TCEA3, TCF19, TCF7, TCL1B, TCN1, TCN2, TESPA1, TFEC, TGFB1I1, TGM3, TIMP4, TMA7, TMEM119, TMEM204, TMEM229A, TMEM25, TMEM255A, TMEM45A, TMT1B, TNFRSF25, TNFSF10, TNK1, TPST1, TRABD2A, TRAT1, TREX1, TSHZ2, TTC24, UQCRB, USH2A, USP18, VASH1, VPREB3, VSIG4, WFDC1, WNT10A, WNT7A, ZBTB25, ZDHHC19, ZMAT1, ZNF154, ZNF30, ZNF366, ZNF382, ZNF439, ZNF551, ZNF608, ZNF683, ZNF835

Column: mmc7.xlsx-Table_E6B-Unnamed_10
Caption: Table E6
Genes (109): ABCA13, ADAMTS2, AGRN, ALOX15, ALOX15B, ALS2CL, APOBEC3A, APOBEC3B, ASIC1, C1QA, C1QB, C1QC, CACNA1A, CACNG6, CCL2, CCL8, CCNA1, CD163, CD177, CD248, CEACAM6, CEACAM8, COL17A1, CREB3L1, CXCL10, CXCR5, DAAM2, DBNDD1, DEFA3, DEFA4, DHX58, DNAAF1, DPYSL4, DZIP1L, EEIG1, ENHO, EPHA1, ERFE, ERICH3, ETV7, EXOC3L1, FCER2, FFAR3, GALM, GPR84, HERC5, HESX1, ID3, IFI35, IFI6, IFIT1, IFIT3, IFITM1, IFITM3, IGFBP2, IL1R2, IL1RN, IL27, IL5RA, IRF7, ISG15, KCNG1, KCNMA1, KIR3DL2, LAMP3, LARGE2, LY6E, MAOA, MAP2K6, MDK, MS4A3, MS4A4A, MSR1, MT2A, MX1, NCOA7, NOG, NT5E, NXPH4, OASL, OBSCN, OLAH, OLFM4, PLEKHG5, PRSS33, RGL1, RNASE1, RNASE2, RPH3A, RUFY4, SAMD14, SAMD4A, SDC3, SEPTIN4, SIGLEC8, SLC5A5, SLC5A9, SPATS2L, SPTA1, TCN2, TFEC, TMEM204, TMEM255A, TMT1B, USP18, VPREB3, ZDHHC19, ZNF366, ZNF608
